Paper: PMC6542527
Source: Rummagene, which extracts columns of genes from supplementary tables. Genes are given as human symbols even where the study used another organism, and not in the table's order.

Column: pone.0217644.s006.docx-0-Gene
Caption: the sexes. An additional 30 non-synonymous variants reached suggestive significance across 38 tests (p<10−6, **S3 Table**)  Exome-wide loci showing suggestive level of statistical significance.Additional non-synonymous loci where statistical tests did not reach exome-wide significance but did reach a suggestive significance cut off of p< = 10–6 are included above.a Where it reaches suggestive significance the model is shown as Additive (add), Recessive(rec) or Dominant (Dom).b The impact of missense variants were assessed using the predictSNP online consensus tool[13] (https://loschmidt.chemi.muni.cz/predictsnp1/).c The cluster of 8 Missense SNPs found at the SPPL2C-MAPT-KANSL1 locus on chromosome 17 are part of a single haplotype that extends across ~400kb in this region containing >2300 SNPs (r2>0.9), rather than independent signals.(DOCX)  Click here for additional data file
Genes (25): ANKRD26, ARK2N, ATPSCKMT, CACNA1S, CORO7, CTSB, ERICH6, GCKR, GDF5, KANSL1, KIF2B, L3MBTL3, LMBR1L, LRP5, LRRC40, MAPT, NOTCH1, RAG2, RNF213, SIRT1, SMIM29, SPPL2C, TGM4, TNFRSF13B, USP34
